Source: Rummagene, which extracts columns of genes from supplementary tables. Genes are given as human symbols even where the study used another organism, and not in the table's order.

Genes (9): COG4, SENP3, COG2, COG1, COG6, COG5, COG3, COG8, COG7
Column: mbio.02380-24-s0007.xlsx-filtered_annotated_data-Unnamed_0

Paper: PMC11559087
